Source: Rummagene, which extracts columns of genes from supplementary tables. Genes are given as human symbols even where the study used another organism, and not in the table's order.

Genes (7): CLEC4E HMGB1 NLRP3 P2RY2 TLR2 TLR4 TLR9
Column: fimmu-13-886374.nxml--DAMPs

Paper: PMC9468929
